Paper: PMC9822106 (part 169 of 178)
Source: Rummagene, which extracts columns of genes from supplementary tables. Genes are given as human symbols even where the study used another organism, and not in the table's order.

Column: pcbi.1010761.s009.xlsx-Fib_GEMs-V4804
Genes (16): SRBD1, BLTP3A, DGKE, PABIR2, ZNF230, SPINK5, ALS2, TAMALIN, HSDL1, GNA15, MGA, CYB5R5, ZBTB20, ZCCHC7, KIAA0930, ZNF333

Column: pcbi.1010761.s009.xlsx-Fib_GEMs-V4805
Genes (16): TRIM41, ZNF540, BCOR, TP53INP2, CCDC180, RALGPS2, ADAMTS9, COL17A1, RPL7, TRIM11, BTN3A1, UBE2S, PDK3, C19orf47, ZBTB49, ZSCAN5A

Column: pcbi.1010761.s009.xlsx-Fib_GEMs-V4806
Genes (17): HSPB8, REXO1, POM121C, ESF1, ZFP62, PTPN9, ZNF765, FAM13B, KIF20B, SWT1, LPCAT2, MAP3K14, ESYT2, FAM219B, TRRAP, PPP2R5E, FAM162B

Column: pcbi.1010761.s009.xlsx-Fib_GEMs-V4807
Genes (18): SNX30, TOX2, ZNF708, CYSLTR2, ZFP90, RUBCNL, ZNF770, CERK, AMFR, CBL, GTSF1, PCSK5, UBOX5, SNTB2, ZNF813, PDGFRB, ERO1B, KIAA0319L

Column: pcbi.1010761.s009.xlsx-Fib_GEMs-V4808
Genes (16): CAMK1D, METTL8, SPATA20, PARP10, UCHL1, CRTC1, PDE3B, TMEM191C, ASNSD1, FOXJ2, PABIR3, MAN1C1, FZD3, CYP4V2, ARHGAP27, BLTP3A

Column: pcbi.1010761.s009.xlsx-Fib_GEMs-V4809
Genes (19): DDX60L, GPNMB, CCDC7, LARP4B, SNAI2, PTHLH, ATF1, ZFP30, FAM117B, GALK2, PLVAP, ZNF761, IGFBP3, PADI2, RNF122, SIGLEC14, KRT6C, STRBP, ZSWIM9

Column: pcbi.1010761.s009.xlsx-Fib_GEMs-V4810
Genes (17): GLCCI1, CPM, CCL2, RAB11FIP1, PPP1R3B, ZNF786, MTMR12, SULF1, SYTL3, MAPK8IP3, SLX1A, SH2D3C, TYMS, CLEC11A, SFXN3, ZNF765, ACTA1

Column: pcbi.1010761.s009.xlsx-Fib_GEMs-V4811
Genes (16): RNF44, KLHL17, ASPSCR1, LTF, ZNF432, TRIM66, RFTN1, IRF7, JDP2, IGFL2, RAB2B, GLMN, TSPAN13, GSK3B, KIR2DL4, RALGPS2

Column: pcbi.1010761.s009.xlsx-Fib_GEMs-V4812
Genes (15): TNFRSF10D, SPNS2, ARID3B, DCUN1D1, PEX26, CHST2, BATF3, TCTA, CLU, DCAKD, WDR48, LIPE, MAGEH1, CH25H, CCR10

Column: pcbi.1010761.s009.xlsx-Fib_GEMs-V4813
Genes (17): STAMBPL1, TFF3, KCNG1, ZHX3, FCGR2B, TSPAN32, ZNF75D, MIOS, ZNF544, RCN3, WDR73, EGLN3, VSTM1, HRH2, SPMIP4, ZNF14, UAP1

Column: pcbi.1010761.s009.xlsx-Fib_GEMs-V4814
Genes (16): RFNG, GLE1, MMP23B, ARHGEF7, SPATA2L, SPTSSB, RPTOR, KLHL36, ZNF18, CMIP, PUM2, S100A12, NIN, ARID4A, RRAGB, TPCN1

Column: pcbi.1010761.s009.xlsx-Fib_GEMs-V4815
Genes (14): UBXN11, FXYD6, S100A11, ZNF275, STXBP4, GTF2IRD2B, KANSL1L, EFNA1, KDM3B, ULK3, TMOD2, MMP2, LYZ, TM7SF2

Column: pcbi.1010761.s009.xlsx-Fib_GEMs-V4816
Genes (17): ZBP1, RFXAP, TAOK2, NAA40, SYMPK, PIK3R3, KIF20B, SLN, RFESD, PELI2, TNNC2, MMP23B, RMDN2, CLN8, DFFB, OLFM2, GNB5

Column: pcbi.1010761.s009.xlsx-Fib_GEMs-V4817
Genes (15): ENPP5, PPM1M, P2RY11, FAS, NEK9, ORMDL3, APBA2, CTSV, CYP27A1, CREM, INTS8, PRR7, ELMO1, PPP1R12C, ACCS

Column: pcbi.1010761.s009.xlsx-Fib_GEMs-V4818
Genes (17): SULT2B1, LYRM9, DHX58, BIRC5, CNNM2, JUP, CNOT11, SLC16A10, ARHGEF11, CAMK1, CDC42EP3, LRRC15, APOC1, ATP6V0A2, SOBP, ANKHD1, PPP1R15B

Column: pcbi.1010761.s009.xlsx-Fib_GEMs-V4819
Genes (16): PPIF, ZBTB21, SLC25A20, TUBB2B, AHNAK2, MNMIP1, JAM2, CLEC14A, IDNK, ARSA, RABL2B, MPV17L, LYPD3, RHBDD1, BDKRB2, OAS1

Column: pcbi.1010761.s009.xlsx-Fib_GEMs-V4820
Genes (16): TMEM273, PHAF1, PLTP, STXBP6, RUBCN, VPS13C, SLC31A2, MIA2, BICD1, RNASEL, FUT4, CMKLR1, DENND3, LZTR1, CTDP1, IGF2

Column: pcbi.1010761.s009.xlsx-Fib_GEMs-V4821
Genes (15): QRSL1, GZF1, PYHIN1, ZNF276, ZNF552, TLR4, AMMECR1, RNF41, ZBED2, KLK6, ZBTB39, HAS1, ACKR4, PGD, TPCN2

Column: pcbi.1010761.s009.xlsx-Fib_GEMs-V4822
Genes (18): FDCSP, PLEKHG2, ZFP82, EEIG2, SLC7A7, MAP2K7, ZNF345, TTLL4, WDR7, DDX3Y, STC2, BRCC3, CRLF3, PID1, MMP23B, TRAF1, TEP1, LRP3

Column: pcbi.1010761.s009.xlsx-Fib_GEMs-V4823
Genes (14): SS18L1, SLC35A1, CYGB, OTULINL, METTL16, TBC1D4, UNKL, PAQR7, ZNF317, PAXBP1, TFF3, GCNT1, HDAC9, GDPGP1

Column: pcbi.1010761.s009.xlsx-Fib_GEMs-V4824
Genes (16): RBM34, TRIM33, STC1, ZC2HC1C, CDK5R1, TNFAIP6, AEBP2, KIF13A, ZNF7, SRBD1, BPIFB1, CXCL9, GBP3, ZMAT1, ZDHHC2, ZNF770

Column: pcbi.1010761.s009.xlsx-Fib_GEMs-V4825
Genes (15): SLC40A1, GIGYF1, LMO2, MBOAT7, METTL8, ETV7, TTC7A, ZNF142, NAPB, TRIB1, POGZ, KIFC2, HELLS, OLFML2A, ZNF100

Column: pcbi.1010761.s009.xlsx-Fib_GEMs-V4826
Genes (17): AP4S1, VPS39, RBP1, KLHL21, ERO1A, CAV1, RBM41, MEF2D, THUMPD1, ZFP14, DGLUCY, GPR146, ZNG1E, NADSYN1, EXTL3, MTMR10, ZBTB20

Column: pcbi.1010761.s009.xlsx-Fib_GEMs-V4827
Genes (18): TPSAB1, BCKDHA, PRR5, MRC1, CXCL13, CHKB, SEC16A, ABI3, B3GALT4, CDYL2, MGST1, ZNF276, TRIM5, STAT5B, CENPW, IKZF5, PTGS1, FBXW11

Column: pcbi.1010761.s009.xlsx-Fib_GEMs-V4828
Genes (19): LEPR, CD72, MEF2C, DEGS2, KRT1, ZNF780A, MTHFSD, RGS4, SFRP4, TP53I11, PTGIR, NECAP1, RASSF4, CALHM6, DSG3, NEFL, POMT1, JADE1, TRPM7

Column: pcbi.1010761.s009.xlsx-Fib_GEMs-V4829
Genes (17): CRABP2, PMEPA1, MXI1, ZFP91, VPS53, SCYL3, TECPR1, YTHDC2, IGFBP5, FRMD4A, IRF8, CPNE2, NFATC1, SLC6A16, DYNC1LI2, CLMN, ATOSB

Column: pcbi.1010761.s009.xlsx-Fib_GEMs-V4830
Genes (17): ZNF254, STK32C, MAL2, LTB, ZNF684, PHTF2, PECAM1, PRR5L, TRPS1, FKBP11, STXBP6, SBF2, HMOX1, RBMXL1, PPIL2, ZNF324, FCRLB

Column: pcbi.1010761.s009.xlsx-Fib_GEMs-V4831
Genes (18): GCLC, PRKCQ, DENND2D, CDK13, IGFBP2, FBXO46, ZNF764, H1-3, CDK11B, CFB, ZNF557, ANTXR2, EHBP1L1, ATF1, LLGL2, CYP27A1, EHMT2, GPS2

Column: pcbi.1010761.s009.xlsx-Fib_GEMs-V4832
Genes (17): HBEGF, TXNIP, PI3, ZBTB2, VNN1, BCL2L1, BCO2, SIDT2, FBXO28, GPAT3, MAFB, ZSWIM1, MYCT1, KLHL21, MLXIP, RANBP6, GATAD2B

Column: pcbi.1010761.s009.xlsx-Fib_GEMs-V4833
Genes (19): LRRC8D, TARBP1, ACP5, H2BC11, HERC4, P4HTM, NQO1, FGD3, ZNF28, C2, ISLR, USP20, FAM167B, ZNF628, INKA2, SYT11, ACSL1, VPS13C, PLPPR2

Column: pcbi.1010761.s009.xlsx-Fib_GEMs-V4834
Genes (16): TFE3, CCDC32, MTERF2, SPHK2, BEST1, RELCH, CYTL1, PLEK, GMEB2, RCOR1, SHROOM1, PLK1, JADE1, TPK1, AP3S2, PACS1

Column: pcbi.1010761.s009.xlsx-Fib_GEMs-V4835
Genes (17): PCYT2, FBLN7, C12orf42, SCX, MEGF9, AKR1C3, CWF19L1, RCBTB1, CENPF, ECE1, COLEC12, PDLIM4, CRY1, FGFBP3, ZNF468, SLFN12, TBC1D15

Column: pcbi.1010761.s009.xlsx-Fib_GEMs-V4836
Genes (17): PPP1R3E, LRRC27, MMGT1, IGFBP4, UCHL1, CARS2, PLAC9, F8, UGDH, ANKRD42, USP36, ACSL1, KIF20B, RNASE2, SPRR2D, ASF1A, FOXJ2

Column: pcbi.1010761.s009.xlsx-Fib_GEMs-V4837
Genes (19): PPM1D, HELLS, SPIDR, KIAA0825, KIF21A, SUGCT, FOXO3, DUSP4, ZCWPW1, CYP27A1, KDR, CYYR1, APOL2, MTRFR, KRABD5, TRAF5, ALG11, NFAM1, ANGPT2

Column: pcbi.1010761.s009.xlsx-Fib_GEMs-V4838
Genes (18): BICC1, PLEK, DDX60, GDPD5, ZNF548, FAR2, NBPF3, ZNF25, GRB10, PYGO2, GAB1, NAF1, DUSP14, UPF3B, RPS6KA3, SNAI3, HSF4, HAS2

Column: pcbi.1010761.s009.xlsx-Fib_GEMs-V4839
Genes (16): GPALPP1, ZSWIM6, SYTL3, FOXN2, USP19, CAPN15, WHRN, PLTP, TMOD2, TMEM62, ZNF254, TRAPPC5, CASD1, CD4, MICAL1, ARHGAP29

Column: pcbi.1010761.s009.xlsx-Fib_GEMs-V4840
Genes (15): NUP58, NSG1, FSAF1, ETV2, HEATR1, ICOSLG, GDAP2, PERP, TLE4, TMEM158, SAA1, AGO1, NEK5, ASGR2, NBPF9

Column: pcbi.1010761.s009.xlsx-Fib_GEMs-V4841
Genes (15): SNAI1, PGD, GATAD2B, SLC11A1, GTPBP10, STK36, QPCT, ASNSD1, LSM14B, DEPDC5, PDE4D, GZMA, HMGCS1, MACIR, UBOX5

Column: pcbi.1010761.s009.xlsx-Fib_GEMs-V4842
Genes (14): ABI3, FAM167B, TTC38, DHX58, RPRD1B, WDR37, DERL3, SLC30A4, FRMD4B, CSKMT, HEATR3, LEF1, LETM2, ARL4A

Column: pcbi.1010761.s009.xlsx-Fib_GEMs-V4843
Genes (17): RETREG1, CCL20, KLF10, SH2D2A, DNASE1, EIF5AL1, ZNF432, SELENOP, RNF103, GAB1, THBS1, CSTA, FHIP1B, ANKFY1, R3HCC1L, TRIM25, CEP128

Column: pcbi.1010761.s009.xlsx-Fib_GEMs-V4844
Genes (17): FCGR2B, RHOU, PIGG, C3AR1, SLC2A1, TSLIG3C, FUCA1, AQR, RCOR3, TMEM158, ARPIN, BCL2A1, RHOJ, GPNMB, GAB1, AP3S2, DIPK2B

Column: pcbi.1010761.s009.xlsx-Fib_GEMs-V4845
Genes (18): SGSM1, IRS2, MFAP5, SGTB, CCDC142, C6orf136, METTL15, SYK, RGP1, ATG14, THBS4, PDPN, PHF2, ASPHD2, ZNF582, RAB33A, CNOT10, FGD4

Column: pcbi.1010761.s009.xlsx-Fib_GEMs-V4846
Genes (16): GPALPP1, GMCL1, PTPRN2, MTHFR, RAPGEF6, SLC43A1, PECAM1, CFH, HEY1, SLC18B1, FAM8A1, NSF, RALGDS, GGA2, WFDC2, BCDIN3D

Column: pcbi.1010761.s009.xlsx-Fib_GEMs-V4847
Genes (17): ZNF829, EPS8L1, RASGEF1B, OTULINL, RBM27, RASD1, OSBPL7, IER5, HBA2, STAT5A, PRDM15, ZHX2, CTSC, TNK2, FUT7, INPP5K, CENPV

Column: pcbi.1010761.s009.xlsx-Fib_GEMs-V4848
Genes (16): MPZL2, ZBTB37, FAR2, TNFRSF4, RIF1, ZNF217, SPIDR, CD79B, KRT8, SAA1, BTG1, MALT1, MXRA5, ZNF507, PRELP, GSDMB

Column: pcbi.1010761.s009.xlsx-Fib_GEMs-V4849
Genes (14): GMPR, EIF3C, RNF125, TTC31, USP9Y, ZNF16, DBF4B, ABCC10, MAFF, ZFAT, TMEM168, PDK3, ATE1, OAF

Column: pcbi.1010761.s009.xlsx-Fib_GEMs-V4850
Genes (19): SIRPB1, NSMAF, CATSPER1, ZNF682, ZNF484, LTB4R, PTGIS, POGK, MYO1F, AFF1, ZC3H18, PELI2, ITPK1, SEMA3B, CCDC170, PLPP1, CRTAM, TMEM131, RHOV

Column: pcbi.1010761.s009.xlsx-Fib_GEMs-V4851
Genes (18): CD52, SPMIP4, KLF4, CAPN10, ZNF253, MRTFB, STMN3, CXCL2, SERPINA1, ENO2, POMT1, KIAA0040, WDR59, CPEB4, FAXDC2, FXYD3, SNCA, RBP7

Column: pcbi.1010761.s009.xlsx-Fib_GEMs-V4852
Genes (18): CSTA, RAD51D, RIPOR2, PCDH9, RAB27B, MRGPRF, HOPX, SPINT2, CAMKK2, DNAAF9, ATR, ACRBP, TGM1, ANKS1B, ZNF550, BAMBI, ZNF316, CRCT1

Column: pcbi.1010761.s009.xlsx-Fib_GEMs-V4853
Genes (18): ASGR2, GCNT4, ZNF865, SYCE1L, EPHB6, TMED5, NFATC2, JAK3, ARHGEF37, LRRC14, DOP1B, CCRL2, CNOT9, PILRB, RAB9A, KIAA0040, WDR89, CHERP

Column: pcbi.1010761.s009.xlsx-Fib_GEMs-V4854
Genes (18): TUBGCP6, ZNF665, LAT2, LGALS3, CNOT6, RUNX3, KIAA1328, CHKB, SERPINE2, AKNA, RPL23A, NAIF1, CIDEB, ZNF844, SYNJ2BP, KCNA3, CTSO, TAB2

Column: pcbi.1010761.s009.xlsx-Fib_GEMs-V4855
Genes (18): STRBP, WDTC1, MDM2, CEP295, LMTK1, IL7R, DIDO1, ZFAT, GPR84, FN1, KYAT1, WDR44, TCFL5, EIF2AK3, NPLOC4, ARMC7, CST1, S100A9

Column: pcbi.1010761.s009.xlsx-Fib_GEMs-V4856
Genes (18): FGD4, TARBP1, SMYD4, GPR27, CST3, ZNF48, UTY, RDH5, LEPR, ANKMY1, CXCL16, S100P, ZFAND2A, PNMA5, WDR27, TMEM41B, TMEM120B, ZNF641

Column: pcbi.1010761.s009.xlsx-Fib_GEMs-V4857
Genes (16): SUGP2, KIF21A, PDK1, TRMT13, IGFBP6, CP, METTL8, LMTK3, TET2, ZNF253, DAPL1, YY2, KCNE1, CEACAM1, ARHGAP29, TLE3

Column: pcbi.1010761.s009.xlsx-Fib_GEMs-V4858
Genes (18): FLOT2, ESM1, ZNF680, MNDA, LDLRAP1, GNG2, CD300A, TMEM100, UBE2S, TPSB2, ABHD15, HSDL1, SEMA6A, RUBCNL, NEU1, KCNE3, FGL2, ZNF236

Column: pcbi.1010761.s009.xlsx-Fib_GEMs-V4859
Genes (17): USP38, MAP7D3, TRPM2, TGM1, MTA2, NKD2, PBX3, HYAL2, KAT2B, GTF2IRD2, OTUD7B, TSPAN13, IL13RA2, HAGHL, KDR, TBP, AFF3

Column: pcbi.1010761.s009.xlsx-Fib_GEMs-V4860
Genes (16): SUPT20H, MGA, FOXO4, ELL, SYTL2, RARRES2, TK2, IRF4, FNIP2, METTL22, TBC1D9, USP53, MMP23B, PABIR2, SNN, MDFIC

Column: pcbi.1010761.s009.xlsx-Fib_GEMs-V4861
Genes (16): ID3, LRRC28, AASDH, BRWD3, ARMCX5, OSBPL5, CA13, EPAS1, IL6R, KAT7, CIPC, PRR5, IL22, LZTR1, LRP3, INPP4A

Column: pcbi.1010761.s009.xlsx-Fib_GEMs-V4862
Genes (17): ZNF687, CD9, NEXN, PRR5, WDR37, ZNF445, MIA2, SYNGAP1, EIF3C, NCOA2, USP25, EDEM3, LRRC75A, CP, ZNF783, DTX3L, ZNF675

Column: pcbi.1010761.s009.xlsx-Fib_GEMs-V4863
Genes (15): VMO1, SARDH, RRM2, CIC, ERCC6L2, BCL2, ZNF266, CLEC4E, DLC1, TOR4A, LOXL1, IL21R, CORO7, INSL3, TMEM131L

Column: pcbi.1010761.s009.xlsx-Fib_GEMs-V4864
Genes (13): FAM8A1, TMTC2, POLL, PCSK1N, SNX30, AKR1C3, IRAK2, FHL1, TRIM41, TOR4A, VPS33B, ZBTB40, CHD7

Column: pcbi.1010761.s009.xlsx-Fib_GEMs-V4865
Genes (14): FUOM, CCDC82, VMO1, ZC3H12A, MICB, AP1G1, PTCH1, RBM34, SIT1, GPBAR1, NKG7, POGK, PNPLA2, MMRN2

Column: pcbi.1010761.s009.xlsx-Fib_GEMs-V4866
Genes (17): DCAF5, R3HCC1L, KRT6C, DIABLO, SYCE1L, INSIG1, LPAR6, GAB3, ZNF439, GTF2IRD2, PDE3B, ARSA, GJB2, DLG4, ENPP2, TBC1D10B, PFN2

Column: pcbi.1010761.s009.xlsx-Fib_GEMs-V4867
Genes (17): OGFRL1, TRIM58, NAIP, LIF, LETMD1, TTC13, CARS2, RMDN2, KIAA0586, H1-3, NOCT, BBC3, ADIRF, ME2, FBXO44, DEPDC5, ANKRD35

Column: pcbi.1010761.s009.xlsx-Fib_GEMs-V4868
Genes (17): TRIM35, IQCB1, PTPRN2, IL6R, CLU, PLEKHF2, SLAMF6, JAG1, LRIG2, PLTP, ZNF708, KAT2B, TUBGCP5, ITPR1, ZNF592, LY6D, CDK13

Column: pcbi.1010761.s009.xlsx-Fib_GEMs-V4869
Genes (15): UNC119, LPAR6, LIPE, ACTA1, SS18L1, SLF1, LTC4S, SORBS2, ADCY7, ZNF816, SNX10, IL11, XYLT1, ASB7, CSAD

Column: pcbi.1010761.s009.xlsx-Fib_GEMs-V4870
Genes (17): SLC7A7, CD69, FBRSL1, QPCT, FNDC1, AP1S3, HMOX1, TAF1, PYROXD2, MATN3, MZF1, CES4A, ZC3H18, LYRM9, DIPK2B, LMTK2, ZNF287

Column: pcbi.1010761.s009.xlsx-Fib_GEMs-V4871
Genes (16): ZFP30, DNASE1, UGDH, PEX1, POFUT2, CYP27A1, PREX1, ACSF3, KLRG1, PRKRIP1, NR4A2, LRIF1, RAB3D, JUP, ZNF570, TNFRSF9

Column: pcbi.1010761.s009.xlsx-Fib_GEMs-V4872
Genes (17): AKAP11, CNFN, ZBTB40, NCKAP5L, ZNF407, MTMR3, FBXW4, RIN2, FICD, SOX2, NLRX1, FOXO4, HEATR3, MXRA5, EEIG2, MPPE1, SLC25A38

Column: pcbi.1010761.s009.xlsx-Fib_GEMs-V4873
Genes (17): ALOX5AP, EFEMP1, ARHGAP11B, CEBPD, CCR1, LYVE1, LAX1, FDXACB1, ZNF419, CHM, SLF1, CCDC102B, MARCKSL1, NUAK1, GNG2, LIPA, CAMTA2

Column: pcbi.1010761.s009.xlsx-Fib_GEMs-V4874
Genes (17): KIAA0040, SCX, MXRA5, FOXO4, SYTL2, SHLD2, GAS6, AMPD3, ITPK1, ST3GAL2, JCHAIN, PLPP1, RIN3, SPRR1B, H3-5, SYNC, PHF2

Column: pcbi.1010761.s009.xlsx-Fib_GEMs-V4875
Genes (15): LMO2, MPP7, BRF1, GDPD1, ZNF254, PROX1, ZNF551, AGPAT3, STXBP2, INAFM1, PAFAH2, SSBP2, EID3, FAM53B, TBC1D10B

Column: pcbi.1010761.s009.xlsx-Fib_GEMs-V4876
Genes (19): TRAFD1, BMF, ORAI2, RPP21, HSPA6, ZNF227, ANKS3, AKT2, VPS13C, EPHA2, MMP9, TET2, KDM3A, FGD4, NSUN5, PHF21A, HOXD8, SEC24C, OLFML2A

Column: pcbi.1010761.s009.xlsx-Fib_GEMs-V4877
Genes (17): JAML, GALT, MT1F, UTF1, EPS8L1, SLC8A1, CH25H, DENND2D, AP5M1, WDR5B, PDE7B, OPRL1, FRMD8, S1PR3, SARDH, PDE3B, ZNF468

Column: pcbi.1010761.s009.xlsx-Fib_GEMs-V4878
Genes (17): CD226, EGR2, KIAA0586, LZTR1, CTSB, CHI3L2, HACD4, ARHGAP18, CEP290, ARL4C, ZNF684, ADAM12, AKAP8, BACH2, ZBTB21, ZNF526, PELI3

Column: pcbi.1010761.s009.xlsx-Fib_GEMs-V4879
Genes (18): NMB, ARHGEF37, CD248, FILIP1, SLC5A3, ZNF480, MARCKSL1, ISLR, RDH5, IRF8, KDM7A, CBL, ACP3, GBA2, COLGALT2, MAST3, IL23A, ANK3

Column: pcbi.1010761.s009.xlsx-Fib_GEMs-V4880
Genes (18): NBEAL2, KYAT1, MLYCD, RHEX, CUTC, RNF144B, PCDH17, GLUL, BANP, PDE4DIP, SARM1, COQ7, RNFT1, DHX58, ADGRE2, PFKFB4, MRPS24, DENND4A

Column: pcbi.1010761.s009.xlsx-Fib_GEMs-V4881
Genes (19): GPR82, PLCB1, SOD3, F8A1, ACSL1, FHIP2A, LPGAT1, EME2, ZNF765, CLU, ZNF41, STX3, GBP5, SBF1, ARHGAP24, SPEF2, PTMA, S100A12, BLTP2

Column: pcbi.1010761.s009.xlsx-Fib_GEMs-V4882
Genes (16): N4BP3, TNIK, TARS3, ENGASE, SNTB1, TVP23C, WDR27, RARRES1, CNTRL, MIGA1, ESYT2, ZBTB25, PLEKHA2, SPSB2, KLHDC1, CAMK1D

Column: pcbi.1010761.s009.xlsx-Fib_GEMs-V4883
Genes (16): GPR68, PTBP2, ICOSLG, NCF1, ANGPT2, ODAD3, FEM1C, TPPP3, LEF1, ANK3, MYL2, PSEN1, PHKG2, PPM1M, FGL2, PCMTD2

Column: pcbi.1010761.s009.xlsx-Fib_GEMs-V4884
Genes (15): RGS3, DENND1A, REXO1, PTPRJ, ZNF44, TRAF1, TNFRSF18, RUNX1T1, EID2B, CES1, ZNF398, ENPP2, NPDC1, SENP1, TNS2

Column: pcbi.1010761.s009.xlsx-Fib_GEMs-V4885
Genes (16): FAM110D, MRE11, MAP4K2, VCAM1, BMP2K, CRYAB, SEC31B, AP1S2, PCSK5, KANK3, H2BC5, F5, AARSD1, ADAM19, EXOC8, CPE

Column: pcbi.1010761.s009.xlsx-Fib_GEMs-V4886
Genes (15): RGPD5, H3C10, ADCY4, OASL, CISH, NPC2, CD302, ZNF624, SERPINF1, AGR2, ZBTB2, LIMS2, BCL2A1, DBT, CLEC7A

Column: pcbi.1010761.s009.xlsx-Fib_GEMs-V4887
Genes (17): GSK3B, EIF2AK3, SEMA6A, AXIN1, BOLA2B, ABCA1, RAB27B, TFEC, GMEB2, ADAMTS10, ACSF3, WWP1, MTMR10, SCYL2, AKAP5, EP300, PRR5

Column: pcbi.1010761.s009.xlsx-Fib_GEMs-V4888
Genes (17): MRPS31, DOCK5, CKM, CST7, GNLY, CACNB1, CXCL9, TSHZ3, DAGLB, FAR2, STXBP5, TNNC1, ANKRD36, ARHGEF6, CLCA2, ZSCAN5A, IL10

Column: pcbi.1010761.s009.xlsx-Fib_GEMs-V4889
Genes (17): GK, DENND4B, TMEM273, SPP1, HMOX1, FTL, TTC31, MAPDA, ZNF468, MYH11, NPHP3, CLDN15, GLMN, ZNF624, CUL2, PABIR3, FASTKD5

Column: pcbi.1010761.s009.xlsx-Fib_GEMs-V4890
Genes (13): F5, ITGA2, CHD7, LRRK2, DIPK2A, KIF5C, ZNF331, DYRK1B, HK2, ANXA1, CLMB, GPRIN3, LRP1

Column: pcbi.1010761.s009.xlsx-Fib_GEMs-V4891
Genes (17): APCDD1, PABIR2, LDLRAP1, BCL9L, FAM184A, KRT8, COL5A2, RCBTB1, MALL, ACSS2, ANKRD49, IGLL5, LYL1, FADS3, TRIM14, ITK, TMIGD2

Column: pcbi.1010761.s009.xlsx-Fib_GEMs-V4892
Genes (14): MBD3, MLLT3, MAL, TGM2, CLOCK, FAM193B, RNASE1, MAP3K10, HK2, ZNF765, RPL7, GBP5, GPHRB, ETV1

Column: pcbi.1010761.s009.xlsx-Fib_GEMs-V4893
Genes (17): CYGB, TMEM255B, BANP, PPOX, ATP11A, KDM2B, SNAPC4, FCGR2A, LDLRAD4, RAB27A, FMO4, RP2, LYL1, ZNF16, ZNF362, SHPRH, MAN2B2

Column: pcbi.1010761.s009.xlsx-Fib_GEMs-V4894
Genes (17): LRRC37B, SP140, SWT1, MCM7, GCNT4, ZNF407, DLL4, PCNX2, SSH1, GMEB2, LY6K, IL3RA, ATP9B, IFIT2, ETV7, MMP7, KSR1

Column: pcbi.1010761.s009.xlsx-Fib_GEMs-V4895
Genes (17): PIEZO2, KIAA1143, PPM1K, ANKMY1, SLC17A5, COXFA4L2, TTYH3, CLDND2, HDDC3, ORC4, LPCAT4, ZNF280B, ATG2A, SMPDL3A, PARP16, NR2C2, ZNF615

Column: pcbi.1010761.s009.xlsx-Fib_GEMs-V4896
Genes (14): FRS3, STARD9, IL24, ARAP3, TEPSIN, IL33R, IFI30, ALG12, CDH13, ADNP2, ABHD15, ALPL, MMP23B, ITPKB

Column: pcbi.1010761.s009.xlsx-Fib_GEMs-V4897
Genes (11): PHF6, SULT1A3, CENPW, GK5, SPON1, CCL18, CYB561D1, SFXN5, PIK3AP1, SLC7A6, TNFSF13B

Column: pcbi.1010761.s009.xlsx-Fib_GEMs-V4898
Genes (17): BCL2A1, TNFSF14, PLXDC1, TMC5, TRAF5, PPP1R15B, MAGEE1, TET2, TNFRSF4, CD80, STAT5B, PAEP, BLTP3B, ADGRE2, THAP12, FCER1G, ZNF75D

Column: pcbi.1010761.s009.xlsx-Fib_GEMs-V4899
Genes (15): CMTR1, NIBAN1, R3HDM1, LEAP2, ADGRE2, CYYR1, ZNF766, RDH13, CATSPER1, FAS, MIGA1, CHD7, NRF1, ZNF43, ALOX5AP

Column: pcbi.1010761.s009.xlsx-Fib_GEMs-V4900
Genes (19): ITK, GPM6B, TRIM59, PITX1, PUS10, LHPP, HERC1, ULK2, CYB5D2, GMPR, BLTP3A, INPP5F, CLEC5A, SECTM1, STARD9, ALOX5AP, TPCN1, IKBKB, BMAL1

Column: pcbi.1010761.s009.xlsx-Fib_GEMs-V4901
Genes (19): BCAS3, SLC38A12, MMP1, RMDN2, SETD1B, FOXK2, TRIM46, LY6K, SPEF2, NAP1L3, PLEKHN1, CDC20, JUN, ISG15, ATG9B, DCTN4, NUDT7, PPP2R5A, NBPF19

Column: pcbi.1010761.s009.xlsx-Fib_GEMs-V4902
Genes (15): PRMT7, BTAF1, ALG11, FBXO34, LAYN, TINAGL1, ZNF230, UBE4B, BMF, ZNF414, SH2B1, PLIN2, PAN3, EPHB6, POFUT4

Column: pcbi.1010761.s009.xlsx-Fib_GEMs-V4903
Genes (13): PHC2, PARP10, ST8SIA1, TNFRSF21, CXCL13, CLASRP, KRT6B, ATAD2B, CH25H, ARSB, HPGD, ALDOC, TMEM135

Column: pcbi.1010761.s009.xlsx-Fib_GEMs-V4904
Genes (16): WHRN, PRR5L, HSF4, SUGCT, RSAD1, KDM5D, CHERP, AKT3, SERPINB2, ZNF347, PHLDA2, LY86, XYLT1, TDP1, DMKN, FCF1

Column: pcbi.1010761.s009.xlsx-Fib_GEMs-V4905
Genes (18): HPSE, TLR4, PTPRE, ZNF419, JAK3, TNC, VCPIP1, TNFRSF4, EPHA4, CCDC7, PIF1, VNN2, CDKN2D, ZNF200, TRPV2, MGP, AREG, EZH1

Column: pcbi.1010761.s009.xlsx-Fib_GEMs-V4906
Genes (18): XPA, RAB8B, THSD1, ANKFY1, KRABD5, HENMT1, SUGCT, AREG, MED14, FRMD3, WDR27, PCSK1N, NFATC2, PIK3CD, CALML5, TP53INP2, CKAP2, ZNF839

Column: pcbi.1010761.s009.xlsx-Fib_GEMs-V4907
Genes (14): PROK2, PPM1D, DTX3, CXCL2, GRK5, BRCC3, RBP7, SSX2IP, ING5, FIBIN, HSD11B1, ADCY4, AKR1C1, CAMK2G

Column: pcbi.1010761.s009.xlsx-Fib_GEMs-V4908
Genes (17): NOL4L, MS4A6A, STAM, GSDMB, H4C8, ARHGAP29, MBOAT1, SYNGAP1, PDE9A, BCAS4, OSGIN2, METTL3, OAS1, ADAT1, ZDHHC2, EEIG1, LRRC37B

Column: pcbi.1010761.s009.xlsx-Fib_GEMs-V4909
Genes (17): OSGIN2, INTS3, PIK3R5, PLCG1, HSPA6, HIP1, FDXACB1, HDDC3, ST8SIA1, RNF144B, HACE1, FBXO48, ZNF583, ELL2, FOXK2, ZNF527, TMEM260

Column: pcbi.1010761.s009.xlsx-Fib_GEMs-V4910
Genes (13): ITGAM, SULT1A1, KLF12, CLMN, LMOD3, KLHL21, VWA5A, PLAU, ZBTB16, MVB12B, PNMA5, ZNF624, ZNF333

Column: pcbi.1010761.s009.xlsx-Fib_GEMs-V4911
Genes (16): GMCL1, ARPIN, WASHC2C, NR4A1, TMEM244, SLC16A7, KIF13B, C1QB, CYB561D1, WNT5A, MTERF1, AP4S1, GPR162, CD52, CSF2RA, CCDC7

Column: pcbi.1010761.s009.xlsx-Fib_GEMs-V4912
Genes (15): CHKB, MMRN1, TRAPPC11, PXN, GARIN2, CLIP4, PDGFRL, GPR68, NOTCH3, RAB12, S100A12, NPEPL1, SELL, GATA3, LACTB

Column: pcbi.1010761.s009.xlsx-Fib_GEMs-V4913
Genes (13): TACC3, AP4E1, TRIM35, KLHL15, DDX60, RAMP1, C2orf42, PHF21A, EP300, TMEM33, RNF19B, PLPPR2, FBN1

Column: pcbi.1010761.s009.xlsx-Fib_GEMs-V4914
Genes (15): RAD1, NCALD, TGFA, OLFML3, DSP, TSC22D1, SPATA33, LILRA2, CLDN3, APBA2, ZKSCAN8, PLXDC2, FCF1, ABCC10, ZNF333

Column: pcbi.1010761.s009.xlsx-Fib_GEMs-V4915
Genes (16): TIAM1, CEP120, BORCS5, FRMD4B, CD93, SPATA2L, FUT4, FGL2, PIM2, SH2D2A, CLEC14A, THBS4, ZBTB24, PTGS1, ZFP14, PALM

Column: pcbi.1010761.s009.xlsx-Fib_GEMs-V4916
Genes (19): DPYD, NBPF10, ATXN1, CCDC136, DPY19L3, EID3, SETDB1, SRPX, CDK5R1, BTLA, PYROXD1, NBPF15, APOBEC3H, CPSF7, ENGASE, ELN, LIPA, CD74, HP

Column: pcbi.1010761.s009.xlsx-Fib_GEMs-V4917
Genes (18): CLEC4A, ZNF75D, H2AC20, TRAF1, RTKN2, ZNF562, STARD9, MSC, NBPF9, ZNF142, L3MBTL3, RP2, S100A13, ADGRL2, PPWD1, FPR3, SLC1A7, ATAD2

Column: pcbi.1010761.s009.xlsx-Fib_GEMs-V4918
Genes (17): POU5F2, MMP10, NACA2, DPP4, TNRC6C, CD68, LMCD1, HSD17B7, GBP3, HAL, FIBIN, PCLAF, DENND4B, PATZ1, RXRA, ICA1L, MCM5

Column: pcbi.1010761.s009.xlsx-Fib_GEMs-V4919
Genes (16): KCNG1, SLC25A45, PHF6, PLEKHF2, PIBF1, UBOX5, MICAL2, PYHIN1, POSTN, FPR1, NCALD, LIMS2, SLC6A6, ARHGAP12, MMP25, SMG6

Column: pcbi.1010761.s009.xlsx-Fib_GEMs-V4920
Genes (16): ZHX2, PI3, SQLE, GSR, ARAP1, ZNF319, ZNF552, ALPL, KRT81, ATP6V1B2, ENO3, CCAR2, ARMCX5, EDEM3, ZCWPW1, ZNF92

Column: pcbi.1010761.s009.xlsx-Fib_GEMs-V4921
Genes (15): ATP1B1, HSF4, HMG20A, HPS3, TRAF5, SNX30, PTGDS, ZBED6, GJB6, LAIR1, BEST1, NEIL2, BCL2, PCDH12, JMY

Column: pcbi.1010761.s009.xlsx-Fib_GEMs-V4922
Genes (12): ATP13A2, RLN1, ZNRF2, PPM1M, RECK, STXBP6, ZBTB22, MAN2A2, FCGR2A, ZNF33A, IL6, OSGIN2

Column: pcbi.1010761.s009.xlsx-Fib_GEMs-V4923
Genes (17): GTPBP1, MFHAS1, MCOLN2, GNG7, RGS9, CP, MAPK8IP3, CD55, PHKG2, HOXB4, STRADB, SHTN1, ZNF121, NAP1L3, MAP3K12, SLF2, LYNX1

Column: pcbi.1010761.s009.xlsx-Fib_GEMs-V4924
Genes (16): ITGA4, CR1, ZNF783, TNRC6C, SERPINI1, METTL4, ARFGEF1, PDZD4, TVP23C, ANKRD49, STRN, KLRF1, VMAC, P4HA2, EBLN2, RGS14

Column: pcbi.1010761.s009.xlsx-Fib_GEMs-V4925
Genes (16): PIK3C2B, GNG7, SESN1, SERPINB5, GNA15, ABCB7, DCAKD, POGK, BLTP3B, B3GAT2, HDDC3, CLEC2D, ACTA2, ZNF224, ZNF707, AURKB

Column: pcbi.1010761.s009.xlsx-Fib_GEMs-V4926
Genes (18): LILRB2, DHX58, TNFRSF18, MTMR12, PPP1R12B, TNIP3, ITGB4, H4C3, ZBTB14, THBD, EML4, CPQ, MMP23B, AGPAT3, GFOD1, SLAIN1, AKR1C3, ZFP14

Column: pcbi.1010761.s009.xlsx-Fib_GEMs-V4927
Genes (15): MICB, MAST4, DHFR2, HHAT, STEAP2, ZFP14, DCUN1D1, GCNT2, EEIG2, NUDT17, RFXAP, HCK, SYNE3, KLHL12, HECA

Column: pcbi.1010761.s009.xlsx-Fib_GEMs-V4928
Genes (19): OPN3, CD96, TPRN, FBXO48, SORL1, VNN1, IL3RA, GDF11, TUT1, NUDT16, FBLN2, KRT14, PDK3, MATN3, C5AR2, TRABD2A, INTS1, SYNGAP1, CCDC142

Column: pcbi.1010761.s009.xlsx-Fib_GEMs-V4929
Genes (15): PDE12, NTRK2, SMG6, EML3, TAPT1, SLC25A35, SLC8B1, MVD, ZNF669, RAB31, TIRAP, ATP10D, SIRT1, APLN, CCL23

Column: pcbi.1010761.s009.xlsx-Fib_GEMs-V4930
Genes (15): HS3ST3B1, ATP6V0A1, YOD1, ZNF726, C2orf42, HSP90AA1, SOS1, HIC2, PHF6, RPS6KA3, PPBP, TNFRSF4, KCNG1, RGS14, C3orf62

Column: pcbi.1010761.s009.xlsx-Fib_GEMs-V4931
Genes (15): HEATR5B, PATJ, MIB1, H1-4, FLT4, CENPL, ZNF790, SERINC5, C3orf38, RETREG1, HP, KIAA0586, ARHGAP24, OPN3, ZNF836

Column: pcbi.1010761.s009.xlsx-Fib_GEMs-V4932
Genes (18): STATH, RHPN1, SERPINH1, VPS11, IL2, SOX9, MTHFR, SLC9A6, VWA5A, MMP19, BCL11A, TRPS1, TNFSF13B, CD34, MBTD1, SEC24C, HGF, STK32C

Column: pcbi.1010761.s009.xlsx-Fib_GEMs-V4933
Genes (17): GZMB, JAK2, MBD6, DENND4B, ESCO1, SHPRH, SMURF2, TCAF2, ZNF790, TBC1D9, SHC1, TUBGCP5, ADGRL4, ZNF180, ATP10D, HSPB1, IKZF3

Column: pcbi.1010761.s009.xlsx-Fib_GEMs-V4934
Genes (17): USPL1, PPP1R15B, ZNF212, SATB1, INPP4A, NMUR1, AKR1C1, SEC23IP, KCTD7, VIPR2, PIGB, LAG3, FBXW7, SAP30, ZNF230, PPIL2, SLAMF9

Column: pcbi.1010761.s009.xlsx-Fib_GEMs-V4935
Genes (15): MAN2B2, TASOR, LAMA3, CDK1, LRBA, NUAK1, HSPA6, LAMB1, CD38, JAKMIP2, CENPL, CHCHD6, CAPG, GTF2H2C, DGKA

Column: pcbi.1010761.s009.xlsx-Fib_GEMs-V4936
Genes (14): H1-2, ZNF665, OLFML3, LRIF1, ROBO4, RBM41, RNF122, DHX37, CDCA7, ADCY4, ETFBKMT, TRMT1, ZBTB48, GPR82

Column: pcbi.1010761.s009.xlsx-Fib_GEMs-V4937
Genes (14): RNF214, UBLCP1, MAP4K2, CBL, CRKL, MYCT1, C1orf162, CCDC88B, POLM, CD80, ZNF382, SERPINE1, RBL1, SLFN12

Column: pcbi.1010761.s009.xlsx-Fib_GEMs-V4938
Genes (18): SH2D2A, ADAM15, RAB12, ZFPM1, AGAP9, SUPT3H, PEX6, RBSN, MAPK11, KCNE3, GNAO1, GATA3, NDRG1, ZNF775, MINDY1, BAG5, KLHL9, AP1AR

Column: pcbi.1010761.s009.xlsx-Fib_GEMs-V4939
Genes (17): PLOD2, PGF, ACSF3, PLAT, ADCK1, ZHX2, TCTA, CMTM8, SAMTOR, RTP4, FRMD4A, MAFK, OSGIN2, MGP, GTF2B, IRAG1, ARMCX5

Column: pcbi.1010761.s009.xlsx-Fib_GEMs-V4940
Genes (17): ZNF420, PLCXD1, SNX30, PIEZO2, PMCH, ATXN2L, UBXN11, GCLC, TAMALIN, FAM169A, NSF, C2, TNIK, KCTD13, MGST2, MKNK1, DHX37

Column: pcbi.1010761.s009.xlsx-Fib_GEMs-V4941
Genes (16): ITGA4, VPS9D1, METTL18, POC1B, ANKMY1, CRTC1, H2AZ1, DOCK5, RAD1, SUMO4, TAPT1, HEATR5B, FDCSP, SLC25A45, RETREG3, SLC51A

Column: pcbi.1010761.s009.xlsx-Fib_GEMs-V4942
Genes (18): PSMA6, TYMS, TSGA10, NFATC2, SGTB, STRN, KLK8, GEMIN7, GPR137B, ESAM, IKBKE, APOE, MBNL3, MTSS1, R3HDM1, HCK, HERC5, MBD3

Column: pcbi.1010761.s009.xlsx-Fib_GEMs-V4943
Genes (16): SETDB1, SGF29, PTPRB, DCP1B, CXCL11, APC, TRIM59, ARHGEF6, NLK, SEMA3C, ACOX1, NTRK2, OAF, CKM, PALMD, PDE9A

Column: pcbi.1010761.s009.xlsx-Fib_GEMs-V4944
Genes (15): UXS1, ASB1, SARDH, SLC2A13, CERT1, ZNF227, CTSC, ADGRG3, FAXDC2, MTFP1, COMP, CRKL, MSH3, NAA40, IRAK2

Column: pcbi.1010761.s009.xlsx-Fib_GEMs-V4945
Genes (15): RCAN2, GPRASP1, POM121C, FUCA1, MTF1, ARRDC4, HES1, ZNF254, GMPR, ZNF155, P4HTM, ST3GAL6, ARAP2, DNAJB4, PI3

Column: pcbi.1010761.s009.xlsx-Fib_GEMs-V4946
Genes (19): HSD11B1, STK38, TRIM59, ZNF441, IRAG1, SLAMF9, ADAMTS5, TUBD1, DLEU7, SLC8A1, CALCOCO1, SELP, GTF2H2C, OTULINL, HERC3, CCDC88B, PLEKHH2, LIMK1, ZNF398

Column: pcbi.1010761.s009.xlsx-Fib_GEMs-V4947
Genes (19): VNN2, ZNF813, TP53I11, APOOL, GHRL, LIG4, TCHP, ANKRD42, BNC2, PLXDC1, GBA2, PIEZO2, HAS1, ZDHHC18, ALPK1, NTRK1, IRAK2, KLF2, CALML5

Column: pcbi.1010761.s009.xlsx-Fib_GEMs-V4948
Genes (17): RRM2, EP300, DGCR8, NDRG2, RPS6KA4, ACOT4, C11orf96, LTA, INTS4, TMED8, ZNF773, PPIC, SLC6A6, ZNF212, SEMA3A, CEP290, PCDH9

Column: pcbi.1010761.s009.xlsx-Fib_GEMs-V4949
Genes (16): AKR1B10, PDGFRL, ABHD15, MARCKSL1, H3-5, P2RY8, MED23, TNFRSF18, CD83, CST7, ARHGAP26, FBXL4, FAM221A, C1GALT1, CHN1, TFPI2

Column: pcbi.1010761.s009.xlsx-Fib_GEMs-V4950
Genes (17): NDRG2, PHKA2, MFSD8, MMP3, ITGB6, STEAP4, CRABP2, ZHX2, ZNF420, ITGB2, PRPF39, SERTAD3, ZBTB39, ZNF480, DCP2, ZMYM6, SNN

Column: pcbi.1010761.s009.xlsx-Fib_GEMs-V4951
Genes (17): ZDHHC7, ADGRG1, PLXNA3, ZNF738, PAEP, AGAP4, MICAL1, TRIM8, KLRG1, H3C10, FMO4, NAF1, LRIG1, E2F3, ZNF75D, KIF13B, ZNF182

Column: pcbi.1010761.s009.xlsx-Fib_GEMs-V4952
Genes (19): SIT1, USP35, NBAS, FAM13B, DENND11, KRT6C, DGLUCY, HCFC1, POU3F1, KRT80, CAPN15, ACP5, WWC3, TK1, SLC9A9, PPIF, FAM117A, POC5, SNRNP48

Column: pcbi.1010761.s009.xlsx-Fib_GEMs-V4953
Genes (16): PARP15, PRRC2A, NBPF11, DCAF8, TSGA10, PSTPIP2, ABHD10, APOD, LAT2, SARM1, APC, GALC, PHF21A, SESN3, RAB27B, GOLGA7B

Column: pcbi.1010761.s009.xlsx-Fib_GEMs-V4954
Genes (19): CCNB1, CCDC57, RUBCNL, CLDN7, CD74, DIRAS3, JAKMIP2, SGSH, IL6R, TFF3, MEGF9, APOBEC3F, PRDM8, ZC3H12D, ZNF148, NEK9, SPEF2, CCR1, GGT1

Column: pcbi.1010761.s009.xlsx-Fib_GEMs-V4955
Genes (13): CDKN2D, OSTM1, TVP23C, CDKN1C, ADAT1, USP6, MEMO1, WDR83, ZNF184, RRM2B, SPATA33, KRT15, SRGN

Column: pcbi.1010761.s009.xlsx-Fib_GEMs-V4956
Genes (19): DOT1L, SPI1, SDC4, CNNM3, DDHD1, KIR2DL1, ZZEF1, SCAPER, IL26, LY6G5C, FBLN7, PDGFA, CCDC88B, MAN2A1, AMPD2, CDKN2C, MAGIX, AP4B1, ULK2

Column: pcbi.1010761.s009.xlsx-Fib_GEMs-V4957
Genes (15): PPM1N, NCALD, DCAF8, CBX4, TOX, LRG1, HERC1, GOLGA8Q, CNFN, RXRB, FMOD, NBPF19, MANBA, CCR1, SH3TC1

Column: pcbi.1010761.s009.xlsx-Fib_GEMs-V4958
Genes (17): PPM1K, CAMK4, IRF9, IL1B, JUP, ZFAND4, GFOD1, MRC1, OSBPL7, HOPX, CCDC7, PNPLA6, H2BC21, CDC42EP3, ST8SIA1, AP4E1, LMCD1

Column: pcbi.1010761.s009.xlsx-Fib_GEMs-V4959
Genes (14): ZNF18, NAGA, BATF3, IDNK, ZBED2, PARP4, SELE, SDC2, TPK1, CDKN2C, ZNF646, SLN, KRT80, SCAF8

Column: pcbi.1010761.s009.xlsx-Fib_GEMs-V4960
Genes (16): SLC25A44, TIMP2, CMTM8, FAM13A, KCNK6, DIS3L2, GMIP, HIP1R, HAL, NPTN, MS4A7, SHLD1, PROSER1, AGAP2, GZMB, LETM2

Column: pcbi.1010761.s009.xlsx-Fib_GEMs-V4961
Genes (18): CLIC3, ACAD8, TMEM143, TOM1, APLN, TYROBP, C12orf75, TMEM40, SOCS2, GNA13, MORN3, TANGO2, NAP1L3, HRH2, RASSF4, ABLIM1, RGS14, BATF3

Column: pcbi.1010761.s009.xlsx-Fib_GEMs-V4962
Genes (16): PPP1R16B, RHOT1, RBM33, SFXN5, NUP153, ACSS1, CSGALNACT1, TECPR1, RTKN2, ATP10D, TRPM2, PMP22, CCDC184, KIF20B, COL13A1, DGCR6

Column: pcbi.1010761.s009.xlsx-Fib_GEMs-V4963
Genes (18): PAXIP1, RBP5, GOLGA8B, FGL2, HERC3, TLR1, FAIM2, DISC1, ZNF766, RFTN1, SELE, FEM1C, S100P, GJB6, GALT, BLTP2, SRPX, LBH

Column: pcbi.1010761.s009.xlsx-Fib_GEMs-V4964
Genes (18): FZD10, PROK2, ZNF517, RASA1, XYLT1, COXFA4L3, ZNF253, ANKDD1A, RNF170, OXSR1, HOXB4, PI16, SMPDL3A, TLR5, SAMD4A, DSC2, HCAR2, GARIN2

Column: pcbi.1010761.s009.xlsx-Fib_GEMs-V4965
Genes (19): TNFAIP3, TMEM91, MYO1F, TXNDC16, RBMXL1, MYSM1, SLITRK4, IVL, TMCO6, PFKFB4, ZNG1B, MTMR3, PIK3R3, CHN2, SPON1, ZNF528, G2E3, GPR146, WWP1

Column: pcbi.1010761.s009.xlsx-Fib_GEMs-V4966
Genes (18): ZNF829, SMCO4, FAR2, HAS2, FBXO41, ADAMTS5, FCER1G, ZNF282, NINJ2, NPC1, GMPR, DPF3, NPEPL1, ZNF669, FSD1, SLC4A8, SESN2, SNCG
